Source: Rummagene, which extracts columns of genes from supplementary tables. Genes are given as human symbols even where the study used another organism, and not in the table's order.

Genes (40): TRMT61A, DNMT3A, ALKBH5, ALYREF, CBLL1, HNRNPA2B1, RBM15, DNMT1, NSUN5, NSUN7, YTHDF2, YTHDC2, ALKBH1, TRMT61B, YTHDF1, RBM15B, NOP2, NSUN4, HNRNPC, TET2, FMR1, YTHDC1, VIRMA, LRPPRC, FTO, DNMT3B, IGF2BP1, NSUN3, TRMT6, ELAVL1, METTL3, NSUN2, TRMT10C, WTAP, ALKBH3, NSUN6, METTL14, ZC3H13, YTHDF3, TRDMT1
Column: 12672_2026_5511_MOESM4_ESM.xlsx-correlation_coefficient-GENE; 12672_2026_5511_MOESM4_ESM.xlsx-P-GENE

Genes (60): IFNA2, HAVCR2, IL4, KIR2DL3, CD40, ICOS, TNFRSF14, PRF1, GZMA, BTN3A1, CD27, VEGFB, IL1B, BTLA, SLAMF7, ICAM1, IL12A, CD276, ICOSLG, CXCL10, PDCD1, IL10, IL2, TIGIT, CTLA4, SELP, CXCL9, TNFSF4, IL1A, VTCN1, IL2RA, HMGB1, CX3CL1, CD70, EDNRB, IDO1, CD80, TGFB1, BTN3A2, CD28, TNFRSF18, TNFRSF9, KIR2DL1, TLR4, IFNA1, CCL5, TNFSF9, ENTPD1, ADORA2A, CD274, ARG1, CD40LG, TNFRSF4, VSIR, IL13, VEGFA, TNF, IFNG, LAG3, ITGB2
Column: 12672_2026_5511_MOESM5_ESM.xlsx-R-GENE; 12672_2026_5511_MOESM5_ESM.xlsx-P值-GENE

Genes (148): CCL2, CCL21, CXCR3, CCR2, CD27, CCR5, TNFRSF18, HLA-B, HHLA2, TNFRSF9, KIR2DL3, CXCL8, ICOS, CSF1R, CD274, KLRK1, TNFRSF14, TNFSF13B, CCL27, KLRC1, XCL2, VTCN1, CD48, HLA-F, CCR9, HLA-DQA2, CCL22, CD276, STING1, CXCL16, CCL13, HLA-DMA, PDCD1, CXCL14, CTLA4, CCR4, HLA-DRA, TAPBP, ULBP1, CD40LG, TMIGD2, MICB, HLA-DOB, IL2RA, TNFRSF4, TNFRSF13B, CCR6, PVR, CD96, ICOSLG, CCR1, CCL11, TAP2, CCR3, CX3CR1, CD70, CXCL11, TNFRSF17, CCL20, CCR8, IL6, BTNL2, CXCL5, CCL26, CCL3, CXCL1, TNFSF14, CXCL3, TGFBR1, IL10, TNFSF15, CCL28, TNFSF13, CXCL13, HLA-G, LGALS9, CXCL10, TNFSF9, HLA-E, CCL4, CD160, CD40, CXCL17, IL6R, CCL16, TGFB1, CCL7, HAVCR2, XCL1, ADORA2A, HLA-DMB, CD28, CCL19, TNFRSF8, CCL17, KIR2DL1, XCR1, CXCL6, CCL8, RAET1E, CXCL2, HLA-DQB1, HLA-DQA1, NT5E, CXCR4, CXCR6, KDR, CCR10, CCL25, CCL5, TNFSF4, CD80, CCL23, CXCL12, TNFRSF25, HLA-DPB1, CCR7, B2M, HLA-A, CCL24, NECTIN2, ENTPD1, TNFRSF13C, VSIR, TAP1, HLA-DRB1, IDO1, HLA-C, PDCD1LG2, TNFSF18, CCL15, LTA, CXCR2, CD86, CXCR5, LAG3, CX3CL1, CXCR1, IL10RB, TIGIT, CCL14, CCL18, CD244, HLA-DPA1, BTLA, CXCL9, HLA-DOA, CCL1
Column: 12672_2026_5511_MOESM6_ESM.xlsx-R-GENE; 12672_2026_5511_MOESM6_ESM.xlsx-P-GENE

Genes (117): NDC1, SKI, BICRA, SIX5, TEAD3, SH3GL1, PIAS4, MIER2, TMEM250, RAD23B, KHDRBS1, SOX2, KHSRP, SBNO2, SMPD4, SPINDOC, C1orf159, PUM1, FBXO46, HNRNPR, MYC, CHERP, TUBB, PIP5K1C, BTBD2, BCL2, PSMC3, MEX3C, RBFOX2, LMO2, CHMP4C, WIZ, PHF13, STK11, AJUBA, STK35, MORF4L2, CRYBB3, EPHB4, RBM15B, MIDN, CARM1, KIF2C, B4GALT2, PRPF19, SCAF8, SNRNP70, SF3A2, RBM47, ZBTB45, DAZAP1, HDAC2, ZNF598, GALNT9, RNPS1, R3HDM4, HCFC1, REXO1, NUP62, ELAVL1, KIF20A, KIF23, LRFN3, ZNF777, AGO2, MAST2, CSNK1G2, RBMS1, ZNF574, LMNB2, SAMD1, SAP130, SOX4, KIF18B, PTBP1, FAM89B, RAVER1, GORASP2, NHSL3, MBD3, FBXO5, CELF1, GMEB2, ZNF628, PLOD1, HNRNPA0, ZNF282, MEX3D, SCAF1, MYCN, MEX3B, YWHAH, AGO1, ZFP36, POLR2E, PPP2R5D, ICMT, TMEM31, RUSC1, KCTD12, TCF3, PRR12, PTK7, KLF16, AP3D1, APBA3, MED26, RNF126, FZR1, FBRSL1, ZFP64, GATAD2A, ADAT3, PCNX3, STRN4, DNAAF5, USP42
Column: 12672_2026_5511_MOESM9_ESM.xlsx-Sheet1-id

Paper: PMC13572355
